Gene lists read by software from the paper's tables and supplementary files (Rummagene). Names were converted to human gene symbols, whatever the organism studied; row order is not kept.

Genes (910): ABCC1 ABHD2 ABLIM1 ACAA2 ACOXL ACSS1 ACTG1 ADAMTS19 ADCY5 ADGRG6 ADGRV1 ADIPOR2 AGMAT AGR2 AGRN AHR AJUBA ALCAM ALDH1A2 ALDH1A3 ALDH3B2 ALDOA ALS2 ALS2CL ALYREF AMDHD2 AMOTL1 AMOTL2 ANKRD1 ANKZF1 ANLN ANP32B ANXA2 ANXA3 ANXA6 AOPEP APEX1 APOE AR ARC ARF3 ARHGAP11A ARHGAP19 ARHGAP26 ARHGAP29 ARHGEF38 ARL15 ARMCX6 ARSG ASAH1 ASPM ATAD2 ATAD5 ATN1 ATP1B1 ATP6V0A1 ATP6V1A ATP6V1C1 ATP6V1E1 ATXN1 AUP1 AURKA AURKB B3GALT5 BAIAP2 BANF1 BCKDHB BCL6 BIRC5 BLM BMERB1 BMF BMP1 BRCA1 BRCA2 BRD8 BRI3 BRI3BP BRIP1 BTG1 BUB1 BUB1B C14orf119 C14orf132 C17orf58 C1orf21 C2CD2 C3orf52 C6orf141 C9orf152 CA11 CA12 CALM3 CALR CAMK2B CAMK2N1 CAPN2 CAPZB CARD8 CAST CAV1 CAV2 CBX5 CCDC14 CCDC170 CCNA2 CCNB1 CCNB2 CCNF CCNG1 CCNG2 CCNYL1 CD22 CD24 CD276 CD44 CD47 CD59 CD82 CD9 CDC20 CDC25C CDC37 CDC42EP3 CDCA2 CDCA5 CDCA8 CDH3 CDK18 CDK5RAP2 CDKN2B CDKN3 CDON CDV3 CELSR3 CENPA CENPE CENPF CENPI CENPK CENPU CEP128 CEP152 CEP170B CEP55 CEP85L CERK CGN CHAF1A CHD3 CHKA CHMP2B CHPF CHPF2 CHRD CIT CITED2 CKAP2L CKAP5 CKS1B CLCN7 CLSPN CLSTN3 CNKSR3 COG6 COL18A1 COL27A1 COL5A1 CPAP CPEB2 CRAT CREB3L4 CREBRF CRISPLD2 CRYBG1 CSKMT CSPP1 CT83 CTSA CTSB CTSD CYP1A1 CYP1B1 CYP26B1 CYP4F11 CYTH3 DAAM1 DBN1 DCDC2 DCLRE1B DCPH1 DDAH1 DDAH2 DDB2 DDX11 DDX23 DDX54 DECR1 DENND3 DENND5B DEPDC1 DGKQ DHTKD1 DIO1 DLGAP5 DLL1 DLL4 DLX1 DNAH14 DNAJA4 DNAJC22 DNAJC6 DNMT1 DOCK5 DOP1B DPYSL2 DSCAM DTL DTNA DUSP10 DUSP3 DUSP5 DUSP8 E2F7 E2F8 EBP ECT2 EDF1 EFR3B EGR3 EID1 ELAPOR1 ELOVL7 EMP2 ENPP1 ENSA ENTPD1 ENTPD3 EPAS1 EPHA4 EPHA7 EPPK1 EPS8L2 ERG ERGIC1 ESPL1 ESR1 ESYT2 EVL EXT1 EZH2 FAM110C FAM20B FANCA FANCC FANCD2 FANCI FARP1 FAT1 FAT4 FBL FBP1 FDPS FGFBP2 FKBP4 FLCN FLNA FMNL3 FN1 FNIP1 FOLH1 FOS FOXM1 FOXO1 FRK FRMD4A FRMD4B FSCN1 FTL FUBP1 FUS FUT8 FUT9 FZD7 G6PD GALC GALNT2 GAS2L3 GCNT1 GDF11 GDF15 GFRA1 GINS1 GINS2 GLCE GLI3 GLO1 GLRX GLRX3 GLS GMPR2 GNAS GNB5 GNPDA1 GNPNAT1 GNS GPD2 GPNMB GPR155 GPRC5A GPSM2 GRAMD1A GRHL3 GRHPR GRM4 GRN GTF2F1 GULP1 GXYLT2 H1-2 H1-3 H1-5 H2AC11 H2AC12 H2AC14 H2AC20 H2AC21 H2AC8 H2BC10 H2BC11 H2BC12 H2BC13 H2BC15 H2BC17 H2BC18 H2BC21 H2BC4 H2BC5 H2BC7 H2BC8 H2BC9 H3C2 H3C8 H4C8 HBEGF HCFC1 HDGF HELLS HEXA HINT1 HJURP HK1 HMCN1 HMG20B HMGB1 HMGB2 HMGB3 HMGXB3 HMMR HNRNPA2B1 HNRNPR HNRNPUL1 HOOK3 HS1BP3 HSD17B4 HSPA9 HSPB8 HTRA1 IARS2 ID2 IDUA IFI27L1 IFIH1 IFITM2 IGF1R IGF2R IGFBP2 IGFBP3 IGFBP4 IL1R1 IL6R INCENP INO80E INPP4A INPP4B INPP5F IQGAP3 ITGA3 ITGB6 JADE2 JAG1 JAG2 JAKMIP2 JARID2 JUN JUNB KAT2B KAT8 KAZALD1 KCTD12 KDELR1 KIAA0513 KIF11 KIF12 KIF14 KIF15 KIF18B KIF1A KIF20A KIF20B KIF22 KIF23 KIF2C KIF4A KIF5C KIFC1 KIFC2 KITLG KLC1 KLF6 KLHL24 KNL1 KNSTRN KNTC1 KPNA2 KRT19 KRT80 KSR1 L1CAM LAMP2 LARGE1 LDHA LGR4 LIG1 LIG3 LIPA LITAF LMNB1 LMNB2 LMX1B LPCAT1 LPIN1 LRP1B LRRN2 LSM4 LSS LXN LZTS3 MACC1 MAD2L1 MAFB MAN2B1 MANBA MAP1LC3B MAP2 MAP3K9 MAPK4 MAPRE2 MARCKS MBNL3 MCF2L2 MCM10 MCM2 MCM3 MCM5 MCM6 MCM7 MCOLN3 MDC1 MEAK7 MEGF9 MEX3B MGST1 MICAL2 MICALL2 MINPP1 MIS18BP1 MISP MKI67 MLF2 MME MMP15 MMS22L MOSPD1 MPZL2 MRC2 MRFAP1 MROH1 MRPL51 MRPS21 MRPS34 MSMB MSX2 MTA2 MTCL1 MTHFD1 MUCL1 MXD1 MYB MYBL2 MYL6B MYOF NABP1 NABP2 NATD1 NBL1 NBPF1 NBPF12 NCAM2 NCAPD2 NCAPG NCAPG2 NCAPH NCR3LG1 NDC1 NDC80 NECAB1 NECTIN1 NEDD9 NEGR1 NEIL3 NEU1 NFIA NFIC NFIX NHERF2 NHS NOL6 NOLC1 NOMO1 NONO NPAS1 NPAS2 NPC2 NRDE2 NRG3 NSD1 NSD2 NSMF NT5E NUAK2 NUCKS1 NUCLEOLIN NUMA1 NUP107 NUP205 NXN OAS3 OAT ODC1 ORC3 OSBPL1A OSTM1 PABPC4L PACS2 PACSIN1 PAICS PALLD PAPSS2 PARP1 PARP14 PARPBP PAWR PBX2 PCDH9 PCNA PCSK1N PDAP1 PDCD6 PDE5A PDK2 PDLIM5 PDLIM7 PDPK1 PDXK PEPD PER2 PFKFB2 PFKM PFN1 PGCKA1 PGS1 PHGDH PIAS1 PIEZO1 PINK1 PIP4K2A PKM PKP1 PLA2G12A PLAGL1 PLCB4 PLCG2 PLD3 PLEKHB2 PLEKHF2 PLEKHG2 PLEKHG4B PLEKHH1 PLEKHH2 PLEKHS1 PLK1 PLXNA2 PLXNA3 PMP22 PNPLA2 PODXL POLA1 POLE POLE3 POLH POLQ POLR2A PPARGC1A PPM1H PPM1J PPP2R2C PPP2R5D PPT1 PRELID1 PREX1 PRKCD PRKRIP1 PRLR PRNP PRPF3 PRPF6 PRPF8 PRR11 PRR36 PRSS23 PRTG PSAP PSG4 PSG9 PSMD3 PSRC1 PTMA PTMS PTPN13 PTPRE PTPRN2 PTTG1 PXDN PYGB QSOX1 RAB11FIP1 RAB27B RAB29 RAB31 RAB3B RAB3IL1 RAB8A RACGAP1 RAD18 RAD21 RAP2A RAPGEF2 RAPGEFL1 RBM3 RBPMS RDX RET RETSAT RFC2 RFC5 RGS10 RGS3 RGS6 RHOBTB3 RHOQ RIPK4 RND3 RNF149 RNF168 RNF26 RPL21 RPL24 RPL30 RPL37A RPS6KA2 RRAGD RRM1 RRM2 RSPH3 S100A6 S100P SACK1B SAE1 SAMD4A SCARA3 SCARB1 SCART1 SCCPDH SCD SCIN SCN1B SCNN1B SCPEP1 SEL1L3 SELENBP1 SEMA3C SEMA5A SEMA6A SERPINH1 SERTAD3 SESN3 SESTD1 SET SEZ6L2 SF3A1 SF3B2 SGO2 SH2B2 SH3PXD2B SH3YL1 SHCBP1 SHISA2 SHMT2 SHROOM3 SIN3B SKA2 SKA3 SKI SLC1A2 SLC22A15 SLC29A1 SLC2A1 SLC2A12 SLC39A6 SLC45A4 SLC60A2 SLC6A14 SLC6A8 SLC7A5 SLC9A1 SLIT2 SLITRK6 SMAD3 SMAGP SMC1A SMC2 SMC4 SMS SNRNP200 SNRPA SNRPC SNTB1 SNTB2 SNX25 SNX29 SOCS1 SOCS3 SOD1 SORD SOWAHB SOX4 SP1 SPAG5 SPC24 SPDL1 SPIN4 SPINT1 SPIRE1 SPRING1 SPRY1 SPRY2 SPRY4 SPTB SPTBN1 SPTSSB SQSTM1 SSRP1 ST3GAL4 STARD10 STARD13 STIL STK38L STMN1 STON2 STX3 SUMO3 SUPT16H SUSD6 SYNE2 SYNGR3 SYT10 SYT12 TACC1 TACC3 TACSTD2 TAF5 TARBP1 TARDBP TBC1D16 TBKBP1 TCF19 TENT5A TFF1 TFF3 TFRC TGFB2 TGFBI THBS1 THOC7 TICRR TIMELESS TINCR TIPARP TMEM106C TMEM150C TMEM164 TMEM181 TMEM229B TMEM97 TMOD2 TMPO TMSB10 TMSB4X TNFRSF11B TNFRSF12A TNFRSF21 TNFSF15 TNS1 TNS3 TOB1 TOM1L1 TOP2A TOPBP1 TP53 TP73 TPCN1 TPD52L1 TPI1 TPM1 TPM4 TPX2 TRERF1 TRIM3 TRIR TROAP TRPM7 TSC22D2 TSPAN3 TTC39A TTC6 TTF2 TTK TUBA1A TUBA1B TUBB TUBB3 TUFT1 TXNDC16 TYMS U2AF2 UACA UAP1L1 UBALD2 UBAP1L UBE2B UBE2C UBL3 UFC1 UHRF1 ULK1 UNC13D UNG VASH1 VAT1 VMP1 VPS13C VPS52 VPS8 VRK1 WDHD1 WDR19 WDR81 WIPI1 WLS WNT11 WNT2B WNT7B WWC1 WWC3 WWP1 XRCC1 XRCC6 YBX2 ZBTB40 ZBTB46 ZC3H11A ZDHHC17 ZDHHC7 ZFAND5 ZFP36L1 ZFYVE1 ZFYVE26 ZMAT4 ZMYND8 ZNF124 ZNF385A ZNF385B ZNF483 ZNF516 ZNF730 ZNF804B ZNF84 ZWINT ZXDB
Column: 12943_2024_2071_MOESM7_ESM.xlsx-Foglio1-Table_S6_Differentially_expressed_transcripts_following_BRPF1_pharmacologica_inhibition_with_GSK_in_MCF-7_TAM-R_BC_cells

Genes (222): ACTG1 ACTR2 ADGRG1 AGR2 ANLN ANP32E ARFGEF3 ARHGAP11A ARL1 ARL5B ASCC3 ATAD1 ATAD2 B3GALNT1 BCAT1 BCLAF1 BHLHE41 BID BMPR1B BNIP2 BPNT2 BTG1 C14orf132 CACNG4 CALHM2 CAPN5 CCDC78 CCNG1 CD2AP CD46 CDC5L CENPE CEP120 CEP78 CHDH CHML CITED2 CLK4 CMPK1 COPB1 CPNE1 CRIP2 CSE1L CYP1B1 DBP DCP2 DCUN1D1 DDHD2 DDIT3 DHCR7 DNAJB14 DNAJC10 DYNC2H1 ECT2 EEIG1 EIF1AX EIF2A EIF2S1 EMB ENTPD7 EPHA4 ERN1 ESR1 FN1 FOSL2 FOXP1 FTL G3BP2 G6PD GABPA GALNT3 GALNT7 GDF15 GFPT1 GMFB GSN H2AC6 H2BC21 H2BC5 HIVEP1 HSP90AA1 HSP90B1 HSPB1 HSPH1 IGFBP5 IPO7 IRS1 ITGA3 ITPRID2 KCNE4 KIF14 KIF20B KRR1 KRT80 LANCL1 LGALS3 LIMCH1 LIN7A LMAN1 LNPK LRRC58 LTN1 METTL14 MFGE8 MGAT4A MKNK2 MNMIP1 MOB1A MOB1B MRC2 MRE11 MRPL19 MSH2 MTX3 MYH14 NBPF1 NDRG1 NEDD1 NIPA1 NRAS NRP1 NUCB2 NUFIP2 OXR1 PANK3 PC PFKFB2 PGM3 PHACTR2 PHF6 PHLDA1 PJA2 PLEKHA3 PNRC2 POLQ PPP1R37 PRELID3B PRKCA PRPF40A PRSS23 PTPN11 PUS7L RAB17 RCN2 RECQL RET RIPOR3 RNF6 RO60 RRM2B SALL4 SAT1 SCAMP1 SEC23A SEC62 SEL1L SELENOP SF3B1 SGO2 SH3BGRL SIKE1 SIN3B SKP2 SLC20A1 SLC25A46 SLC29A2 SLC2A1 SLC35A3 SLC39A6 SLC7A2 SLC9A1 SMC2 SMC4 SPCS3 SPTBN2 SQSTM1 SREBF1 SRP72 SSR1 STXBP4 SUCO SUZ12 SYCP2 TACC2 TAGLN2 TBC1D1 TBC1D15 TBC1D8 TCEA1 THSD4 TIMP2 TINCR TM9SF3 TMED5 TMED7 TMEM106B TMEM123 TMEM167A TMEM263 TMEM33 TMEM45B TMSB4X TNFRSF21 TOP2A TPCN1 TRAPPC6B TSC22D3 TTC21B TWF1 UFM1 UHMK1 UROS USP54 VEGFA ZC3HAV1 ZHX1 ZMAT3 ZNF24 ZNF33A ZNF451 ZNF467 ZRANB2
Column: 12943_2024_2071_MOESM8_ESM.xlsx-Foglio1-Table_S7_Differentially_expressed_transcripts_following_BRPF1_pharmacologica_inhibition_with_GSK_in_MCF-7_ICI-R_BC_cells

Genes (1452): AAGAB AAK1 AARD AARS1 AASS ABAT ABCA1 ABCA2 ABCA7 ABCD3 ABHD17C ABHD2 ABLIM1 ABTB3 ACKR3 ACP6 ACSL1 ACTB ACTN4 ACTR2 ADAM23 ADAMTS15 ADAMTS9 ADAT3 ADCY2 ADD1 ADD3 ADGRA3 ADGRF1 ADGRL2 ADGRL3 ADGRV1 ADPGK ADTRP AFDN AFF1 AFF4 AGPS AGR2 AGRN AHDC1 AHNAK AHNAK2 AHR AHSA1 AK4 AKR1B1 AKT3 ALDH18A1 ALDH1A3 ALDH3A1 ALDH3A2 ALG10 ALOX15B ANKH ANKIB1 ANKRD30A ANKRD36C ANKRD50 ANP32A ANP32E ANTXR2 ANXA1 ANXA2 ANXA7 APBB1 APLF APOBEC3B APOBEC3C APOBEC3F APOE APP APPBP2 AQP11 AR AREL1 ARF3 ARHGAP10 ARHGAP31 ARHGAP32 ARHGEF3 ARHGEF37 ARHGEF7 ARID3A ARIH1 ARL10 ARL4C ARL8B ARMCX1 ARMCX5 ARMH4 ARPC1A ARPIN ARPP19 ARSA ARVCF ASAH1 ATAD2 ATF3 ATG101 ATL1 ATN1 ATP10D ATP1A1 ATP1B3 ATP2B1 ATP5F1B ATP5F1C ATP5MC2 ATP5MJ ATP5PB ATP9A AUTS2 AZGP1 AZIN1 B2M B4GALNT3 BACE2 BASP1 BCAS1 BCAS2 BCAS3 BCL11A BCL6 BEX1 BEX2 BEX4 BEX5 BGN BHLHE41 BIN1 BLACAT1 BLOC1S3 BLOC1S6 BMP7 BNIP3 BOC BRCA2 BRD10 BRD4 BRIP1 BRWD1 BSG BTBD19 BTF3 BTF3L4 C10orf90 C12orf56 C14orf132 C1RL C1orf116 C21orf91 C6orf15 CA13 CA2 CA8 CACHD1 CACNG4 CAD CADM4 CALCOCO1 CALD1 CALM1 CALR CANX CAPN7 CASZ1 CAV2 CAVIN1 CAVIN3 CBX3 CCDC124 CCDC8 CCDC82 CCDC85B CCDC88A CCDC92 CCDC9B CCN3 CCT2 CCT4 CCT5 CCT7 CD109 CD24 CD302 CD44 CD59 CD74 CD9 CDC25A CDC25B CDC42 CDC42EP3 CDC50B CDCA5 CDCP1 CDH11 CDH4 CDK1 CDK14 CDK4 CDK6 CDKN1A CDKN2B CDKN3 CDO1 CDS2 CEACAM1 CEACAM5 CEACAM6 CEBPB CEBPD CELF2 CELSR2 CENPO CEP170B CEP55 CEP85L CFAP251 CFL1 CGNL1 CHD3 CHI3L1 CHPF CHRM3 CHST15 CHST2 CHST3 CIITA CILK1 CITED2 CITED4 CLCA2 CLCN4 CLDN12 CLIC4 CLINT1 CLIP2 CLIP4 CLPTM1 CLSTN1 CLTA CLTC CMTM7 CMYA5 CNN3 CNOT2 CNP CNTN1 CNTN3 COL12A1 COL14A1 COL17A1 COL6A1 COX5B COXFA4 CPEB2 CPEB4 CPQ CPSF3 CPT1C CREB3L1 CREB5 CREG1 CRIM1 CRIP2 CRYBG1 CRYBG3 CSDE1 CSE1L CSNK1A1 CSRNP3 CSRP1 CST3 CTBP1 CTDP1 CTDSPL CTSB CTSC CTSF CTSL CTSZ CWF19L1 CXADR CYB561 CYB5R2 CYBRD1 CYC1 CYP1A1 CYP1B1 CYP20A1 CYP4V2 CYP7B1 CYYR1 DAAM1 DAB2 DAB2IP DAG1 DAPK1 DARS1 DBI DBNL DCLRE1B DCP2 DCPH1 DDX18 DDX5 DDX6 DGCR2 DHX40 DHX9 DKK3 DLGAP4 DMD DNASE1 DNER DNHD1 DNMT1 DOCK8 DPYSL2 DPYSL3 DSC2 DSC3 DSEL DSG1 DSG3 DSTN DTL DTNA DUSP14 DUSP4 DUSP6 DUSP7 DVL1 DYRK1A DZIP1 E2F7 EEF1A1 EEF1A2 EEIG1 EFNA5 EFNB2 EGF EGFR EHD2 EHD4 EHF EIF2A EIF2S1 EIF3B EIF3E EIF4B EIF5A ELAPOR1 EMC10 EML1 EMP1 EMP2 ENAH ENDOD1 ENG ENO1 ENO2 ENPP2 ENTPD2 ENTREP1 EP300 EPB41L3 EPGN EPHA2 EPHB3 EPHX1 EPPK1 EPRS1 EPS15 EPS8L2 ERBB4 ERGIC1 ERGIC2 ERO1A ESPN ESR1 ESRRG ETFA ETS1 ETV1 ETV6 EVC EXOC1 EXT1 EXT2 EXTL3 EZR F11R F3 FAAP20 FABP5 FADS2 FAM114A1 FAM162A FAM174B FAM20C FAM216A FANCD2 FANCI FAT1 FAT2 FAXDC2 FBLIM1 FBN2 FBXL20 FBXL7 FBXO2 FBXO28 FBXO32 FDPS FEM1A FEN1 FER FGF2 FGFR2 FGFRL1 FHDC1 FHIP1A FHOD3 FKRP FLG FLNA FLRT2 FMNL2 FNBP1L FNTA FOXA1 FOXC1 FOXN2 FOXO3 FOXO4 FOXQ1 FOXRED2 FRY FRZB FSCN1 FSTL1 FTH1 FUT8 FYN FYTTD1 FZD1 FZD7 FZD8 G6PD GAB1 GABARAPL1 GABBR1 GABRB3 GABRE GAD1 GADD45A GALK2 GALNT10 GALNT3 GANAB GAPDH GARS1 GAS6 GATM GBP2 GCLM GCNT1 GDI2 GEMIN7 GET3 GFOD1 GID8 GINS1 GINS2 GJB5 GK GLP1R GLRB GLRX3 GLRX5 GLS GLUL GNA11 GNAI1 GNAS GNB4 GNE GNG12 GNG7 GNPNAT1 GPAA1 GPAT3 GPC1 GPI GPM6B GPR153 GPRC5A GPRC5B GPX1 GPX4 GSDMB GSDME GSPT2 GSTA4 GSTP1 GTF2A1 GUCY1A1 GUCY1B1 GULP1 H1-1 H2AC6 H2AZ1 H3-3B H3C7 H3C8 H4C2 H4C3 H4C4 H4C8 HBEGF HCN2 HDAC11 HDAC4 HDGF HDGFL3 HDLBP HEATR6 HEBP1 HEBP2 HELLS HES4 HEXIM1 HGSNAT HIPK1 HIVEP3 HLA-A HLA-B HLA-C HLF HMGB1 HMGB3 HMGCS1 HNRNPA1 HNRNPAB HNRNPF HNRNPH1 HOOK3 HPCAL1 HPS5 HROB HS3ST5 HSD17B11 HSP90AA1 HSP90AB1 HSP90B1 HSPA1B HSPA4L HSPA8 HSPA9 HSPD1 HSPE1 HSPG2 HYCC1 IBTK ID4 IFI16 IFTAP IGF1R IGF2R IGFBP4 IGFBP5 IGFL4 IGSF8 IGSF9B IKBIP IL17RD IL1R1 IMMT IMPA1 IMPA2 IMPDH2 INAFM2 INPP4B INSR INTS2 IP6K2 IQCN IRF2 IRF2BP2 IRGQ IRS1 IRS2 IRX1 IRX2 IRX3 IRX5 ISG15 ITGA1 ITGA2 ITGA3 ITGA6 ITGAV ITGB8 ITM2B ITPR2 JAG1 JPT2 JUN JUND JUP KANK1 KAT6A KCNC4 KCNK2 KCNK5 KCNN4 KDR KDSR KHDRBS3 KIAA0930 KIAA1217 KIAA1671 KIF13B KIF1B KIF22 KIF23 KIRREL1 KIZ KLF12 KLF2 KLF5 KLHL21 KLHL7 KLK5 KLK6 KLK7 KPNA2 KRT14 KRT15 KRT16 KRT17 KRT18 KRT19 KRT23 KRT5 KRT6A KRT6B KRT7 KRT8 KRT80 KYNU L3MBTL4 LAMA1 LAMB2 LAMB3 LAMP1 LAMP2 LAMTOR1 LAPTM4A LAPTM4B LASP1 LBH LCOR LDHA LDLR LENG8 LGALS3BP LGR4 LIF LIN9 LIPG LMCD1 LMNA LMO4 LMX1B LPAR3 LPAR6 LPCAT2 LRAT LRP1B LRPPRC LRRC56 LRRC59 LRRC8A LRRN1 LTBP3 LXN LY6E LY75 LYNX1 LYPLA1 LYST LZTS1 LZTS3 MACF1 MAF MAFB MAFF MAFG MAGI3 MAL2 MAML2 MANEAL MAP1B MAP2 MAP2K6 MAP2K7 MAPK13 MAPK6 MAPK8IP2 MAPKBP1 MAPRE2 MARCHF6 MARCHF7 MATR3 MBP MCAM MCC MCM6 MCOLN1 MCTP2 MDFI MED12L MED13 MED13L MELTF METTL8 MEX3C MEX3D MFGE8 MFSD6 MGAM2 MGAT4B MGAT5 MGP MGST3 MIB2 MICALL1 MKI67 MKNK2 MLEC MMAA MMP14 MMP2 MMP24OS MOB3B MORF4L1 MORF4L2 MPP1 MPRIP MPV17L MPZL1 MRC2 MREG MRPL37 MRPL49 MRPS21 MRPS27 MSH2 MSN MSX2 MT-ATP6 MT-ATP8 MT-CYB MT-ND2 MT-ND5 MT-ND6 MT1E MT1X MT2A MTA1 MTAP MTHFD1 MTHFD1L MTHFD2 MTHFR MTMR4 MTUS1 MUC1 MYH3 MYH9 MYL12A MYL12B MYLK MYO10 MYO18A MYO1B MYO1D MYO5A NAA25 NAA50 NADK NAMPT NANOS1 NAT10 NBL1 NCALD NCAM1 NCAPG NCAPG2 NCMAP NCOA3 NCOA4 NCOA7 NCOR2 NDRG2 NDRG4 NDUFB4 NDUFS6 NDUFV1 NECTIN4 NEDD4L NEK9 NET1 NEURL1B NFASC NFIB NFIC NFIX NHERF2 NHSL1 NHSL3 NINJ1 NIPAL2 NIPAL3 NISCH NKX3-1 NLGN2 NLRC5 NLRP2 NMD3 NOP56 NOTCH1 NPDC1 NPM1 NR2F2 NR3C2 NRAS NRCAM NRG1 NRIP1 NRP1 NSG1 NTRK2 NUCKS1 NUP107 NUP160 NUP85 NUPR1 NXF1 NXN ODF2L OFD1 OGDH OGFRL1 OLA1 OPHN1 ORC5 OSBPL10 OSBPL3 OSBPL6 OSR1 OXA1L OXCT1 P3H2 P4HA2 PABPC1 PADI2 PADI3 PAG1 PAICS PAK6 PALM2AKAP2 PAM PARD6B PAWR PCDH1 PCDHGC3 PCK2 PCLO PCNA PCSK1N PCSK5 PCYOX1 PCYT1A PDIA6 PDLIM4 PDP2 PDZD8 PDZRN3 PEG10 PER1 PERP PFN2 PGK1 PGRMC1 PHACTR2 PHACTR4 PHLDA1 PHLDA2 PHLDB2 PIERCE1 PIK3R3 PIM3 PINK1 PIP5K1C PITPNA PKM PKP1 PLA2G4A PLA2G6 PLA2R1 PLAT PLCB4 PLCH2 PLD3 PLEC PLEKHB1 PLEKHF1 PLEKHG1 PLEKHM1 PLK1 PLK2 PLOD1 PLXNA1 PLXNA3 PLXNB3 PMEPA1 PNMA8A PNPLA2 PNPLA6 PODXL POF1B POLE3 POLR2G POPDC1 POTEI PPA1 PPARA PPARGC1A PPDPF PPFIBP1 PPFIBP2 PPL PPM1K PPP1CA PPP1CC PPP1R14C PPP1R15A PPP2R3A PRDM1 PREX1 PRKCH PRKD3 PRKDC PRLR PRMT5 PRMT6 PRNP PROM1 PRPF4 PRPF40A PRR11 PRR12 PRRG1 PRSS23 PRXL2B PSAP PSMA4 PSMB2 PSMB4 PSMC1 PSMC4 PSMD6 PTCH2 PTGES PTGES3 PTGFR PTK2 PTN PTPN11 PTPN14 PTPN20 PTPN23 PTPRE PTPRM PTPRZ1 PUM2 PXDN PXK PYGB PYGL PYM1 QPRT QSOX1 RAB11B RAB11FIP5 RAB27B RAB40B RAB6B RACK1 RAD51C RAI14 RAN RAP2A RASAL1 RASSF10 RASSF4 RBL1 RBM6 RBMS1 RBMS2 RBMX RCAN2 RCAN3 RCCD1 RDX RERE RET RETSAT REX1BD RFC3 RFX1 RHOBTB1 RIMKLA RIMS2 RIMS4 RIPK4 RNF121 RNF125 RNF128 RNF139 RNF152 RNF157 RNF181 RNF217 RNF220 RNF24 RNPC3 ROBO1 ROR1 ROR2 RPL10 RPL13 RPL13A RPL15 RPL18 RPL22L1 RPL24 RPL29 RPL3 RPL32 RPL34 RPL35 RPL39 RPL4 RPL6 RPL7A RPL8 RPL9 RPLP0 RPS14 RPS15A RPS16 RPS18 RPS19 RPS2 RPS21 RPS23 RPS25 RPS3 RPS3A RPS4X RPS5 RPS6KA1 RPS6KA2 RPS6KA3 RPS6KB1 RPS7 RPS8 RPSA RRBP1 RRM2 RRN3 RSBN1 RSL1D1 RSL24D1 RSPH3 RSRC1 RSRP1 RUNX3 S100A6 S100A8 S100B SAA2 SACK1F SACS SAMD5 SARM1 SASH1 SAT1 SAT2 SAV1 SBF1 SBSPON SCAMP4 SCARB2 SCD SCGB1D2 SCGB2A2 SCNN1A SDC2 SEC11A SEC14L2 SEC31A SECISBP2L SECTM1 SEL1L SELENBP1 SELENOM SELENON SELENOP SEMA3C SEMA6A SEPHS1 SEPTIN9 SERINC2 SERPINB5 SERPINE2 SERPINI1 SESN3 SETD3 SF3B3 SFRP1 SGCB SGK1 SGO1 SGPP2 SH3BGRL3 SH3BP4 SH3GLB1 SH3PXD2A SH3PXD2B SH3RF1 SH3RF2 SH3TC1 SHISA2 SHTN1 SIPA1L3 SIRPA SKA2 SKI SLC12A2 SLC16A1 SLC1A3 SLC20A1 SLC25A22 SLC25A27 SLC25A4 SLC25A5 SLC27A1 SLC27A2 SLC2A10 SLC2A13 SLC30A4 SLC35B2 SLC35F3 SLC35G2 SLC40A1 SLC44A2 SLC5A1 SLC5A3 SLC6A14 SLC6A15 SLC7A1 SLC7A5 SLC7A6 SLC9A1 SLC9A9 SLCO3A1 SLFN5 SLIT3 SMAD3 SMC4 SMCR8 SMIM12 SMO SNAI2 SNCA SNRPB SNX10 SNX17 SNX9 SOCS1 SOD2 SORBS2 SORL1 SOX10 SOX12 SOX6 SOX8 SOX9 SPAG16 SPARC SPARCL1 SPART SPATA6 SPEG SPEN SPINT1 SPNS2 SPRED1 SPRR1B SPRY1 SPRY2 SPTAN1 SPTBN1 SPTSSB SQSTM1 SREBF1 SRP19 SRP54 SRSF1 SRSF6 SRSF7 SSH1 ST6GAL1 ST6GALNAC5 ST8SIA1 STAC STAC2 STARD13 STAT3 STIM1 STK17A STT3A SUB1 SULF2 SWAP70 SYNC SYNJ2 SYNM SYTL2 SYTL5 TACSTD2 TANC2 TBC1D16 TBC1D4 TBC1D9 TBL1X TCEAL8 TCERG1 TDRP TEAD1 TESK1 TFAP2A TFCP2 TFF1 TGFA TGFBR2 TGFBR3 THBS1 THOC7 THRAP3 THSD4 TIAM1 TICRR TIMP3 TINAGL1 TIPARP TLE4 TLE5 TLK2 TM4SF1 TM4SF18 TMBIM1 TMED10 TMED9 TMEM108 TMEM109 TMEM129 TMEM139 TMEM141 TMEM18 TMEM183A TMEM184B TMEM245 TMEM25 TMEM45A TMEM47 TMEM51 TMEM62 TMEM64 TMEM94 TMSB4X TMTC1 TNC TNFAIP3 TNFRSF10D TNFRSF14 TNFRSF21 TNFSF10 TNIP2 TNKS TNPO2 TNRC18 TNRC6C TOLLIP TOM1 TOP2A TOP2B TP53 TP53INP2 TPI1 TPP1 TPPP TPX2 TRAF5 TRAPPC3 TRIB2 TRIM2 TRIM22 TRIM29 TRIM33 TRIM37 TRIM38 TRIM47 TRIM58 TRIM69 TRNP1 TRO TRPS1 TSHZ2 TSHZ3 TSPAN13 TSPAN3 TTBK2 TTC12 TTC22 TTC39A TTF2 TUB TUBA1B TUBA1C TUBB TUFM TUSC1 TXNIP TXNRD1 TYW1B UBA52 UBALD2 UBE2E1 UBE2H UBE2R2 UBE4A UBR5 UCP2 UGDH UGT8 UMPS UNC5C USP32 USP53 VANGL1 VANGL2 VAPB VAT1 VDAC1 VDR VIM VIPR1 VMP1 VPS52 VRK1 VSNL1 VTCN1 VTI1B VWA5A VWDE WDHD1 WDR19 WDR43 WDR5 WDTC1 WFDC2 WIPI1 WNK3 WWTR1 XBP1 XDH XPO5 XPOT XRCC5 YEATS2 YME1L1 YOD1 YTHDF1 YWHAQ YWHAZ ZBTB17 ZBTB18 ZBTB20 ZBTB7A ZBTB7C ZC3H14 ZC3H15 ZDBF2 ZFP28 ZMAT3 ZMIZ1 ZMYND8 ZNF132 ZNF154 ZNF208 ZNF217 ZNF264 ZNF318 ZNF320 ZNF334 ZNF33B ZNF345 ZNF347 ZNF365 ZNF426 ZNF441 ZNF445 ZNF470 ZNF471 ZNF483 ZNF493 ZNF503 ZNF506 ZNF518B ZNF519 ZNF521 ZNF532 ZNF577 ZNF608 ZNF626 ZNF652 ZNF655 ZNF662 ZNF677 ZNF708 ZNF71 ZNF717 ZNF862 ZWINT
Column: 12943_2024_2071_MOESM9_ESM.xlsx-Foglio1-Table_S8_Differentially_expressed_transcripts_following_BRPF1_pharmacologica_inhibition_with_GSK_in_ER_BC_PDOs

Paper: PMC11304578 (part 2 of 2)
